Paper: PMC9912572 (part 1 of 4)
Gene lists read by software from the paper's tables and supplementary files (Rummagene). Names were converted to human gene symbols, whatever the organism studied; row order is not kept.

Column: 12885_2022_10491_MOESM3_ESM.xlsx-ACC-Supplementary_Table_2_The_DEGs_in_each_cancer_type
Caption: low expression subgroups, respectively. Differential expression analysis was performed using the “limma” R package [**2**]  Additional file 3: Supplementary Table 2. The DEGs in each cancer type
Genes (768): ABCF1, ABHD3, ABT1, ACBD5, ACER3, ACHE, ACOT7, ACP5, ACSBG1, ADA, ADAMDEC1, ADAP2, ADGRA1, ADGRB1, ADGRL1, ADNP, ADORA3, AEBP2, AFF4, AGTRAP, AHCTF1, AIF1, AKIP1, ALDH1A1, ALDH1L1, ALDH3B1, ALDH3B2, ALOX5AP, ANO4, ANO9, AP2A1, AP3D1, APBA2, APOBEC3D, APOBEC3F, APOC1, APOL1, APOL3, APOL4, APP, AQP3, ARAP1, ARHGAP12, ARHGAP30, ARHGAP9, ARHGDIB, ARHGEF9, ARL5B, ARMC7, ARRB2, ASB9, ASGR2, ATAD1, ATL2, ATN1, ATP8B4, ATRAID, ATXN2, AUTS2, AXDND1, B2M, B4GALNT3, BATF, BATF2, BATF3, BCL10, BCL2, BCL2A1, BCL2L14, BDNF, BIN2, BIRC3, BORCS7, BRSK2, BTBD1, BTG2, BTK, BTN3A1, BTN3A2, BTN3A3, BTRC, C15orf40, C1QA, C1QB, C1QC, C1orf54, C2, C5AR1, C6orf47, C9, CACNA1B, CACNA1D, CACNA1H, CACNA2D4, CAMK2B, CAMP, CAMSAP1, CARD16, CARD9, CASKIN1, CASP1, CASP10, CASP5, CAV1, CBX4, CCDC186, CCL13, CCL23, CCL3, CCL4, CCL5, CCL8, CCR1, CCR5, CCR7, CCRL2, CD14, CD163, CD163L1, CD180, CD209, CD247, CD28, CD300A, CD300C, CD33, CD38, CD3D, CD3E, CD3G, CD40LG, CD48, CD52, CD53, CD68, CD69, CD7, CD74, CD79B, CD80, CD93, CDC42EP2, CDCP1, CEBPB, CEBPD, CEP290, CEP83, CERKL, CFAP46, CFAP90, CHD5, CHD6, CHST13, CHST14, CIAO2A, CIC, CIITA, CIROZ, CLEC2B, CLEC4D, CLIC5, CLP1, CMKLR1, CNDP2, CNNM1, CNPY3, CNTN4, CNTNAP3, COA3, COMMD1, COMMD4, CORO1A, COX5A, COXFA4L3, CPEB3, CRAMP1, CRTC1, CRYBB1, CSF1, CSF2RB, CST7, CTCF, CTSW, CXCL11, CXCL8, CXCL9, CXCR3, CXCR6, CYB5B, CYBB, CYP27B1, CYTH4, CYTIP, DAP3, DCANP1, DEF6, DENND2D, DGKI, DGKZ, DHRS3, DHRS7, DHRS9, DIP2C, DLG5, DLL3, DNPEP, DOK2, DPEP2, DPT, DRC12, DTNBP1, DTWD1, DUSP10, DUT, DYNLT5, EEF2, EGFLAM, ELOA, EML6, EPSTI1, ERCC6L2, ERF, ETS2, EVX1, F13A1, FAM111A, FAM135B, FAM13C, FAM167B, FAM171A1, FAM193A, FAM20A, FAM43B, FANCE, FASLG, FBXO45, FCER1G, FCGR2B, FCGRT, FCMR, FCRL3, FCRLA, FERMT3, FES, FGF12, FGF9, FGG, FLOT1, FMO3, FOLR2, FOXK1, FOXL2, FOXL2NB, FPR2, FRMD4B, FRMD8, FTH1, FTL, FURIN, FUT2, FUT7, GBF1, GBP1, GBP2, GBP5, GBP6, GGCT, GGTA1, GIMAP1, GIMAP2, GIMAP4, GIMAP5, GJA4, GLMP, GLUL, GMFG, GNA15, GNGT2, GPBAR1, GPC3, GPN1, GPR39, GPSM3, GRAP2, GRM6, GSTA1, GYPC, GZF1, GZMB, GZMK, HAUS1, HCK, HCLS1, HCST, HDC, HFE, HK3, HLA-A, HLA-B, HLA-C, HLA-DMA, HLA-DMB, HLA-DPA1, HLA-DPB1, HLA-DRA, HLA-DRB1, HLA-E, HLA-F, HLA-G, HMGA1, HMGN4, HMOX1, HMX1, HMX2, HMX3, HTR3A, HTR4, HVCN1, ICOS, IDH2, IFI16, IFI30, IFI35, IFITM2, IFT25, IGFBP1, IKBKE, IL10, IL10RA, IL12A, IL12RB1, IL12RB2, IL13RA1, IL15RA, IL18, IL18BP, IL1RN, IL22RA1, IL2RA, IL2RB, IL2RG, IL3RA, ILRUN, IMPA2, INPP5A, INPP5D, IRF1, IRF7, IRF8, IRGQ, ITGA4, ITGAE, ITGAL, ITGAM, ITGB2, ITGB7, ITK, JAKMIP3, JAML, JMY, KAT6B, KCNA4, KCNAB2, KCNC4, KCNN2, KCTD3, KDM3B, KHDRBS2, KHK, KIF16B, KIF3A, KIF5C, KLHL6, KLRB1, KLRC1, KLRC2, KLRC3, KLRF1, KLRK1, KRT18, KRT8, KYNU, LAIR1, LAMB2, LAMC2, LAMP5, LAMTOR2, LARP4B, LBR, LCK, LCP2, LGALS9, LGI2, LGMN, LILRA5, LILRA6, LILRB2, LILRB3, LIMK2, LONP2, LONRF2, LRG1, LRP2BP, LRRC28, LRRC4C, LRRC70, LSM2, LSM6, LTB, LY9, LYL1, LYN, MACROH2A2, MAD2L1BP, MAML1, MAP7D2, MARCO, MAU2, MCF2L2, MCOLN3, MCTP2, MEA1, MED12L, MED20, MEFV, MEGF10, METTL16, METTL21A, MFNG, MMD2, MNT, MOB3C, MPEG1, MRC1, MRPL11, MRPL14, MRPL2, MRPS10, MS4A4A, MS4A6A, MS4A7, MTCL2, MTHFS, MTMR11, MTPAP, MTSS2, MXI1, MYL12A, MYO1F, MYO1G, MZF1, NAA38, NAALADL1, NAXE, NCAM1, NCF1, NCF2, NCF4, NCKAP1L, NDUFB3, NEMP2, NFAM1, NFAT5, NFIC, NFIX, NFKBIE, NFKBIZ, NFU1, NINJ2, NKG7, NKX3-2, NLRP12, NMI, NOD1, NOP10, NPL, NRG3, NRP2, NRROS, NSD1, NSG1, OGA, P2RY10, P2RY14, P2RY6, PAK5, PANX1, PARP14, PARP15, PATL2, PCDHGC4, PCK2, PCNX4, PDCD1LG2, PDE7A, PDIA3, PDLIM1, PDPR, PEAK3, PGA3, PIK3AP1, PIK3R5, PLA2G2D, PLAAT4, PLAU, PLAUR, PLB1, PLEC, PLEK, PLEKHA5, PLEKHD1, PLP1, PLPPR2, PML, PNMA3, PNMA6A, POLD3, POLE4, PPM1G, PPP1R35, PPP2R5A, PPP3CB, PRDX4, PREB, PRF1, PRH1, PROK1, PRR12, PRR4, PRR5L, PSMA5, PSMA8, PSMB8, PSMB9, PSTK, PSTPIP1, PTCRA, PTPN6, PTPRCAP, PTPRJ, PTPRO, PTPRS, PWWP2B, PYGL, RAB27A, RAB3A, RAC2, RASGRP4, RASSF4, RCN1, RELL1, RHBDF2, RHOBTB2, RHOG, RHOH, RIMBP2, RIPK3, RNASE1, RNASE6, RNASEH2B, RNF144B, RNF40, RNPEP, RORB, RUFY2, RXRB, S100A16, S100A4, S100A8, S100A9, S1PR3, S1PR4, SAC3D1, SASH3, SATB2, SAXO5, SCIMP, SCLY, SCML4, SCN8A, SEC24C, SECTM1, SELENOH, SELL, SEMA5B, SEPHS1, SERPINE1, SERPINF2, SERPING1, SEZ6L, SH2B1, SH2B3, SH2D1A, SH2D1B, SH3BP1, SH3BP4, SHISA5, SHOC2, SIDT1, SIGLEC1, SIGLEC12, SIGLEC7, SIRPG, SIT1, SLA, SLAMF1, SLAMF6, SLAMF7, SLAMF8, SLC15A3, SLC23A2, SLC25A33, SLC26A9, SLC27A1, SLC35B2, SLC35C1, SLC37A2, SLC43A3, SLC44A3, SLC44A5, SLC47A1, SLC7A7, SLC9A3, SLFN12L, SMTN, SNAP91, SNAPC3, SNF8, SNRNP40, SOD2, SOWAHC, SP110, SP140, SP140L, SPAG8, SPG21, SPI1, SPIN1, SPIRE1, SPOCK1, SPTBN2, SRF, ST6GALNAC5, STAB1, STARD5, STK17B, STX11, STYX, SUGP2, SV2C, SYBU, SYK, SYNGAP1, SYT3, SYTL3, TAF8, TAOK2, TAP1, TAP2, TAPBP, TAS2R10, TASOR2, TBC1D1, TBC1D10C, TBPL1, TBX21, TBX3, TCF7L2, TCTN3, TDO2, TDRD5, TFEB, TFIP11, TGM2, THEMIS2, THOC7, TIFAB, TIGIT, TIPE2, TKTL1, TLR8, TMC8, TMEM150B, TMEM218, TMEM273, TMEM71, TMPRSS13, TNF, TNFRSF1B, TNFRSF21, TNIP2, TNKS2, TNPO2, TNRC6A, TOMM22, TPSG1, TRAF3IP3, TRAT1, TRIM21, TRIM26, TRIM38, TRNAU1AP, TSPAN7, TSPOAP1, TTLL2, TUB, TYROBP, UBASH3A, UBD, UBE2F, UBE2L6, UNC13B, UNG, UPF1, USP35, USP7, VAMP8, VEZT, VMO1, VN1R1, VNN1, VNN2, VPS13A, VSIG4, WAPL, WAS, WDCP, WDR37, WNK2, XCL1, YIPF1, YME1L1, ZAP70, ZBP1, ZBTB43, ZBTB7A, ZDHHC18, ZFP2, ZFP28, ZFPM1, ZFYVE19, ZMYM2, ZMYND11, ZNF136, ZNF180, ZNF333, ZNF335, ZNF33A, ZNF37A, ZNF454, ZNF462, ZNF510, ZNF512B, ZNF518A, ZNF573, ZNF587, ZNF628, ZNF641, ZNF667, ZNF696, ZNF768, ZNF776, ZNF791, ZNF827, ZNF836, ZNRF2, ZSCAN1, ZSWIM8

Column: 12885_2022_10491_MOESM3_ESM.xlsx-CHOL-id
Caption: low expression subgroups, respectively. Differential expression analysis was performed using the “limma” R package [**2**]  Additional file 3: Supplementary Table 2. The DEGs in each cancer type
Genes (22): B2M, BTN3A1, BTN3A3, ETV7, FKBP11, HFE, HLA-A, HLA-B, HLA-E, HLA-F, HLA-G, KLHL7, NLRC5, OAS3, PARP14, PARP9, PML, PSMB8, PSMB9, TAP1, TAP2, TAPBPL

Column: 12885_2022_10491_MOESM3_ESM.xlsx-DLBC-id
Caption: low expression subgroups, respectively. Differential expression analysis was performed using the “limma” R package [**2**]  Additional file 3: Supplementary Table 2. The DEGs in each cancer type
Genes (437): ABCD1, ABCD2, ACE, ADGRE1, AFF2, AGAP1, ALAS1, ALDH1A1, ANKRD22, ANXA4, AOX1, AP3S1, APOL1, APOL2, APOL3, APOL4, APOL6, ARHGAP27, ARL6IP5, ASCL1, ASF1B, ASPN, ATG12, B2M, B4GALT1, BAK1, BATF2, BATF3, BCL2L14, BCL6, BCL7A, BTN3A3, C1QA, C1QB, C1QC, C1RL, C2, C3AR1, CACNG3, CALHM6, CARHSP1, CASP10, CASP5, CCL3, CCL4, CCL8, CCND1, CCR1, CCR5, CCRL2, CD14, CD163, CD1A, CD2, CD209, CD22, CD274, CD28, CD300C, CD33, CD8A, CDKN1A, CDKN3, CENPU, CETN3, CFAP20, CFLAR, CHMP5, CHST11, CHST2, CLEC12A, CLEC6A, CLEC7A, CMKLR1, CMPK2, COMP, COPS7B, COPS8, CP, CPPED1, CRAT, CRHBP, CRLF1, CRTAM, CSF1R, CSF3R, CTNND2, CTSS, CXCL10, CXCL11, CXCL16, CXCL9, CXCR6, CYFIP1, DDX60, DHX58, DIRAS2, DLL1, DNAH14, DNASE1, DOK2, DRAM1, EBF1, EIF2B1, ELN, EOMES, EPSTI1, ETV7, FAM124A, FAR2, FASLG, FBXO6, FCER1G, FCGR1A, FGFBP2, FGFR2, FGL2, FGR, FLCN, FLNA, FLVCR2, FOLR3, FPR2, FZD8, G6PD, GABRD, GAK, GALM, GALNS, GBP1, GBP2, GBP4, GBP5, GCH1, GDPGP1, GIMAP1, GIMAP4, GIMAP5, GIMAP6, GIMAP7, GK, GLB1L2, GLB1L3, GLIPR2, GLRB, GMPR, GNPDA1, GNPTAB, GNS, GON7, GPBAR1, GPR150, GPR171, GRAP2, GRIN3A, GYG1, GZMA, GZMB, GZMH, GZMK, H3-3A, HACD4, HADH, HAPLN3, HAVCR2, HCAR3, HDAC1, HELZ2, HFE, HIP1R, HK3, HLA-C, HLA-E, HLA-F, HMGB1, HMGB2, HMGN1, HMGN2, HNRNPA3, HNRNPLL, HOXA3, HPCA, HS2ST1, HS3ST3B1, HSD11B1, HSD3B7, HSPA6, HTR3A, ICAM1, IDO1, IDO2, IFFO2, IFI44, IFI44L, IFI6, IFIH1, IFIT1, IFIT2, IFIT3, IFIT5, IFNAR2, IFNG, IGF2BP2, IGF2R, IGFBP3, IL10RB, IL15RA, IL18BP, IL27, IL31RA, INPP4B, IPCEF1, IRF1, IRF2BPL, IRF9, ITGB3BP, ITGB7, ITGBL1, JADE1, JAK2, JAKMIP1, KCNE1, KCNJ2, KCTD14, KGD4, KHDRBS1, KIF19, KLHDC7B, LACTB, LAG3, LAP3, LCP2, LDLR, LILRA6, LILRB2, LILRB3, LITAF, LRFN3, LRRC25, LRRC3, LY6E, MAN2B1, MAP3K5, MAPKAPK3, MARCKSL1, MATN3, ME1, MEFV, MEN1, METTL9, MGP, MLKL, MMAA, MME, MMP15, MND1, MPC2, MPO, MRPS27, MT1E, MT1G, MT1H, MT1M, MVB12B, MVP, MYO1F, NACC2, NAGA, NAP1L1, NCF2, NDUFA5, NEFH, NEU1, NFAM1, NINJ1, NKG7, NLRC4, NLRP6, NOD2, NPFFR1, NRG2, NRROS, NTM, NUCB1, OAS1, OAS2, OAS3, OASL, OGG1, OPTN, OSBPL5, PARP10, PARP9, PATL2, PDCD1LG2, PDZD7, PIK3R5, PILRA, PIMREG, PJVK, PLAAT4, PLB1, PLEKHF1, PLEKHG3, PLSCR1, PML, PMS2, PODN, POLH, PORCN, PPP2R2B, PRELP, PRF1, PRKRA, PSTPIP1, PSTPIP2, PTGER2, PTGER4, PTGIS, PTMA, PTPRE, PTS, RAB27A, RAB31, RAB38, RAB43, RADIL, RALB, RASD2, RBM47, RDX, RGL1, RIGI, RNF114, RNF13, RNF130, RNF157, RNF213, RNF31, RTP4, RUFY4, RWDD3, RXRG, SAMD11, SCARB2, SCARF1, SCG3, SCMH1, SCPEP1, SECTM1, SERPING1, SFRP4, SFXN3, SGCD, SHTN1, SIGLEC1, SIRPA, SIRPB1, SIRPG, SKA2, SLAMF7, SLAMF8, SLC12A7, SLC27A2, SLC30A1, SLC31A2, SLC45A4, SLC6A12, SLC8A1, SLFN12L, SMYD3, SNX10, SNX5, SOBP, SOD2, SPAG16, SPATS2L, SPPL2A, SRGN, SSBP2, ST3GAL5, STARD8, STAT1, STIMATE, STOM, STX11, SUB1, SUCNR1, SUGCT, TAP1, TAP2, TAPBP, TAPBPL, TBX21, TCN2, THEM5, THEMIS, THEMIS2, TLR2, TLR8, TMBIM1, TMEM106A, TMEM106C, TMEM140, TMEM150B, TMEM236, TMEM63B, TMEM81, TMLHE, TNFAIP2, TNFRSF1B, TNFSF10, TNFSF13B, TNIK, TPRKB, TRIM21, TRPV4, TTC22, TTC39A, TTC39B, UBASH3A, UBE2L6, VAMP5, VGLL4, VPS26B, VPS37B, VSIG4, VWA5A, WARS1, XAF1, YAF2, ZC3H12C, ZCCHC2, ZHX3, ZMYND15, ZNF841, ZNFX1

Column: 12885_2022_10491_MOESM3_ESM.xlsx-ESCA-id
Caption: low expression subgroups, respectively. Differential expression analysis was performed using the “limma” R package [**2**]  Additional file 3: Supplementary Table 2. The DEGs in each cancer type
Genes (1580): AAK1, ABCB6, ABCC4, ABCC8, ABCD1, ABCD2, ABHD16A, ABI2, ABI3, ABRAXAS2, ACAP1, ACAP2, ACE2, ACP2, ACP5, ACSL5, ACVR2A, ACVR2B, ACY3, ADA, ADA2, ADAM11, ADAM23, ADAM8, ADAMDEC1, ADAMTS18, ADCY7, ADGRA3, ADGRB2, ADGRE1, ADGRG3, ADGRG5, ADGRV1, ADORA3, ADRA2B, AFAP1L2, AGAP2, AGBL5, AGTRAP, AHCTF1, AIF1, AIF1L, AIM2, AIPL1, AK2, AKAP14, AKAP5, AKNA, ALDH9A1, ALKAL2, ALOX5, ALOX5AP, ALPK1, ALS2, ANGPTL6, ANKRD6, ANXA11, ANXA2R, AOAH, APBB1IP, APOBEC3D, APOBEC3G, APOBEC3H, APOBR, APOC1, APOC2, APOL1, APOL2, APOL3, APOL4, APOL6, APPBP2, ARB2A, ARFRP1, ARHGAP15, ARHGAP17, ARHGAP25, ARHGAP28, ARHGAP30, ARHGAP45, ARHGAP9, ARHGDIB, ARHGEF19, ARHGEF26, ARHGEF6, ARID1A, ARID2, ARID3A, ARL13B, ARL15, ARL6IP5, ARMH4, ARPC1B, ARRDC1, ARRDC5, ARSA, ASB3, ASTN2, ATAD2B, ATG7, ATP2B1, ATP6V0B, ATP6V1E2, ATP8B4, ATRN, ATXN10, B2M, B3GALNT2, B4GALNT4, B4GALT4, BAK1, BATF, BATF2, BATF3, BCAR1, BCAS3, BCL2A1, BCL2L14, BCL9, BDNF, BEND5, BIN2, BIRC3, BLMH, BMP7, BRAF, BST2, BTK, BTLA, BTN2A1, BTN2A2, BTN3A1, BTN3A2, BTN3A3, C11orf21, C11orf68, C12orf56, C16orf54, C19orf33, C19orf38, C1QA, C1QB, C1QC, C1QL4, C1R, C1S, C1orf162, C1orf198, C1orf54, C2, C20orf141, C3AR1, C5AR1, CABCOCO1, CACHD1, CACNA1B, CACNA1G, CACNA2D4, CADM1, CADM4, CALCB, CALCOCO2, CALHM6, CALR, CAMK1D, CAMK2N1, CAMSAP2, CAND1, CAND2, CAPG, CAPN15, CAPN3, CARD16, CARMIL2, CARMIL3, CASKIN1, CASP1, CASP10, CASP4, CASP5, CASP7, CASS4, CASTOR2, CBARP, CBX1, CBX2, CBX6, CCDC117, CCDC121, CCDC177, CCDC42, CCDC68, CCDC88B, CCL13, CCL18, CCL3, CCL4, CCL4L2, CCL5, CCL7, CCL8, CCM2, CCNB1IP1, CCNY, CCR1, CCR2, CCR4, CCR5, CCR7, CCR8, CCR9, CCRL2, CD14, CD163, CD163L1, CD180, CD19, CD1D, CD2, CD200R1, CD209, CD22, CD226, CD244, CD247, CD27, CD274, CD28, CD300A, CD300C, CD300LF, CD37, CD38, CD3D, CD3E, CD3G, CD4, CD40, CD40LG, CD47, CD48, CD5, CD52, CD53, CD5L, CD6, CD68, CD69, CD7, CD72, CD74, CD79A, CD79B, CD80, CD84, CD86, CD8A, CD8B, CD96, CDC42SE2, CDC73, CDH24, CDIN1, CDK18, CDK2AP2, CDON, CEACAM21, CEACAM4, CEBPE, CEBPZ, CECR2, CEP97, CERK, CFAP418, CFAP46, CFAP53, CFAP54, CFB, CFL1, CFLAR, CGAS, CHML, CHMP1B, CHRM3, CHRNA4, CHRNB2, CIB1, CIITA, CILK1, CIMAP1B, CLCN7, CLDN20, CLEC10A, CLEC12A, CLEC17A, CLEC2L, CLEC4A, CLEC4D, CLEC4E, CLEC6A, CLEC9A, CLIC1, CLIC5, CLNK, CLSTN2, CLTB, CLTCL1, CMKLR1, CMPK2, CMTM7, CMTR1, CNR2, CNST, COBLL1, COCH, COL24A1, COL26A1, COL9A3, COLGALT2, COMTD1, COP1, CORO1A, CORO7, COTL1, COX11, COX20, COX6B2, CPNE5, CPT1C, CRABP1, CRIP1, CRTAM, CSDE1, CSF1, CSF1R, CSF2RA, CSF3R, CSMD1, CSRNP3, CST3, CST7, CTDSPL2, CTLA4, CTRL, CTSL, CTSS, CTSW, CUL3, CXCL10, CXCL11, CXCL13, CXCL16, CXCL9, CXCR3, CXCR5, CXCR6, CXXC4, CXorf49B, CXorf65, CYBA, CYBB, CYLD, CYP26A1, CYSLTR2, CYTH4, CYTIP, DBH, DCANP1, DDHD1, DDO, DDTL, DDX60, DDX60L, DEF6, DENND1C, DENND3, DESI2, DHFR2, DHX40, DHX57, DHX58, DHX9, DIPK1B, DIPK2A, DISC1, DKKL1, DLG1, DLX4, DLX5, DLX6, DMRT3, DNAAF9, DNAJC18, DNAJC5B, DNMT3A, DOCK10, DOCK2, DOCK8, DOK2, DOK3, DPEP2, DPYD, DPYSL5, DRAP1, DTHD1, DTX2, DTX3L, DUSP19, DYNC1I1, DYNLT1, DZIP1, E2F4, EBI3, EDF1, EEF1A2, EFHD2, EFNB1, EFNB3, EFR3B, EHD1, EIF3L, EIF4B, EIF4G3, ELAPOR2, ELOVL6, EMID1, EMILIN3, EML5, ENAH, ENO3, ENTPD3, EOMES, EPC1, EPHB2, EPSTI1, EQTN, ERAP1, ESRRA, ETS1, ETV1, ETV5, ETV7, EVI2A, EVI2B, EXOC3L1, EXOC3L4, EXTL2, FADS1, FADS2, FADS6, FAM111A, FAM117B, FAM161A, FAM168B, FAM171A2, FAM171B, FAM20B, FAM217B, FAM219B, FAM222A, FAM234B, FAM78A, FAS, FASLG, FBN3, FBXL15, FBXO11, FBXO21, FBXO27, FBXO31, FBXO6, FBXW5, FCER1G, FCGR1A, FCGR2A, FCGR2B, FCGR2C, FCGR3A, FCMR, FCRL1, FCRL2, FCRL3, FCRL4, FCRL5, FCRL6, FCRLA, FECH, FERMT3, FGD2, FGF12, FGF19, FGF9, FGFR1, FGL2, FGR, FHL2, FIGNL2, FITM1, FKBP2, FLI1, FLT3LG, FMNL1, FOLH1, FOLR2, FOSL1, FOXD4L3, FOXL1, FOXP3, FOXRED2, FPGS, FPR1, FPR2, FPR3, FRAS1, FREM2, FRS2, FSTL4, FUOM, FUT1, FUT7, FXYD5, FYB1, FZD3, FZD7, FZD9, G0S2, GAB3, GABRA3, GABRG2, GABRG3, GALNT11, GAMT, GAS2L2, GBP1, GBP2, GBP3, GBP4, GBP5, GBP7, GCFC2, GDAP1, GDF11, GDF9, GFI1, GGH, GGTA1, GHR, GIMAP1, GIMAP2, GIMAP4, GIMAP5, GIMAP6, GIMAP7, GIMAP8, GJD3, GLI1, GLRX, GMCL1, GMCL2, GMFG, GMIP, GNAS, GNAT2, GNGT1, GNGT2, GNLY, GNPTG, GOLGA6L9, GOLIM4, GPA33, GPATCH2, GPC3, GPLD1, GPR132, GPR149, GPR161, GPR171, GPR174, GPR18, GPR183, GPR25, GPR34, GPR39, GPR55, GPR65, GPR82, GPR84, GPRC5D, GPSM3, GPX1, GRAMD1B, GRAP2, GRIK4, GRIN2D, GRM3, GSDMB, GSDMD, GSK3B, GSTA4, GSTK1, GSTT2, GTF2B, GTF3C2, GTF3C3, GTPBP8, GUCY2D, GUK1, GZMA, GZMB, GZMH, GZMK, GZMM, HAPLN3, HAVCR2, HCLS1, HCST, HDAC9, HEATR5B, HEATR9, HECTD3, HELZ2, HERC6, HFE, HHIP, HK3, HLA-A, HLA-B, HLA-C, HLA-DMA, HLA-DMB, HLA-DOA, HLA-DOB, HLA-DPA1, HLA-DPB1, HLA-DQA1, HLA-DQA2, HLA-DQB1, HLA-DQB2, HLA-DRA, HLA-DRB1, HLA-DRB5, HLA-E, HLA-F, HLA-G, HPS1, HPS6, HRH1, HRNR, HS2ST1, HS3ST5, HS6ST3, HSD3B7, HSH2D, HVCN1, IARS2, ICAM1, ICAM3, ICOS, IDH3G, IDI2, IDO1, IDO2, IFI27, IFI30, IFI35, IFI44, IFI44L, IFI6, IFIH1, IFIT1, IFIT1B, IFIT2, IFIT3, IFIT5, IFITM1, IFITM3, IFNAR2, IFNG, IFNGR1, IFNK, IFNL1, IFT81, IGFBP2, IGFBPL1, IGFLR1, IGSF6, IGSF9, IKZF1, IKZF3, IL10RA, IL12RB1, IL12RB2, IL15, IL15RA, IL16, IL17C, IL18BP, IL18RAP, IL2, IL21R, IL26, IL27, IL2RA, IL2RB, IL2RG, IL32, IL4I1, IL4R, IL7, IL9R, ILDR2, INF2, INHBE, INKA2, INPP1, INPP5D, INSYN1, IPCEF1, IRAG2, IRAK2, IREB2, IRF1, IRF2, IRF4, IRF7, IRF8, IRF9, ISG15, ISG20, ITGA3, ITGAE, ITGAL, ITGAX, ITGB2, ITGB4, ITGB7, ITK, ITM2A, IZUMO1, JAK2, JAK3, JAKMIP1, JAML, JCHAIN, JSRP1, KAT7, KBTBD7, KCNA3, KCNAB2, KCNAB3, KCNB2, KCNC1, KCNG3, KCNH1, KCNH3, KCNJ10, KCNMB2, KCTD5, KIAA1328, KIAA1958, KIDINS220, KIF1A, KIF5B, KIR2DL1, KIR2DL3, KIR2DL4, KIR2DS4, KIR3DL1, KIR3DL2, KLHDC7B, KLHL6, KLHL8, KLRB1, KLRC1, KLRC2, KLRC3, KLRC4, KLRD1, KLRK1, KMO, KPNA5, KREMEN1, KRT222, KRT86, KSR2, KYNU, LAG3, LAIR1, LAIR2, LAMP3, LANCL1, LAP3, LAPTM5, LARGE1, LARGE2, LAT, LAT2, LAX1, LCK, LCP1, LCP2, LEF1, LGALS3BP, LGALS9, LGALSL, LHFPL2, LHX1, LILRA2, LILRA3, LILRA5, LILRA6, LILRB1, LILRB2, LILRB3, LILRB4, LILRB5, LIPA, LMAN1, LMO4, LNPK, LNX1, LONRF1, LPAR1, LPCAT1, LPCAT4, LPXN, LRFN2, LRP2, LRP6, LRRC25, LRRC58, LSG1, LSM14B, LSP1, LST1, LTA, LTB, LUZP2, LY6E, LY75, LY86, LY9, LY96, LYL1, LYN, LYSMD2, MAGEA1, MAGEA9B, MAGEF1, MAML3, MAP3K11, MAP4K1, MARK1, MATK, MBTD1, MDM2, ME1, MED12L, MED13L, MEF2B, MEFV, MEI1, MEX3A, MEX3B, MFN1, MFNG, MFSD12, MGRN1, MICB, MILR1, MIMS2, MLKL, MLLT11, MMP25, MMP28, MMP7, MNDA, MOAP1, MOB1B, MOCOS, MOV10, MPEG1, MPHOSPH10, MPP2, MPPED1, MRPL33, MS4A1, MS4A14, MS4A4A, MS4A6A, MS4A7, MSH6, MSI1, MSRB1, MST1R, MTA3, MTHFSD, MTMR2, MUC16, MVP, MX1, MX2, MYCN, MYD88, MYDGF, MYEF2, MYEOV, MYO18A, MYO1F, MYO1G, MYO7A, MYOF, N4BP2, NAALAD2, NAGPA, NAIP, NALF2, NANS, NAP1L1, NCF1, NCF4, NCKAP1L, NCR1, NCR3, NDUFS1, NEB, NECAP2, NEDD4L, NEURL3, NFAM1, NFKB2, NFKBIE, NGF, NINJ1, NKAIN1, NKG7, NKX2-1, NLRC3, NLRC4, NLRC5, NLRP3, NMI, NMNAT3, NOC4L, NOD1, NPTXR, NR1D2, NR1H3, NRCAM, NT5C3A, NT5E, NTF3, NTN3, NUB1, NUBP1, NUGGC, NUP133, NYAP1, NYNRIN, OAF, OAS1, OAS2, OAS3, OASL, OAZ2, ODC1, OGDHL, OGFR, OPRK1, OPTN, OSCAR, OTOA, OTOF, OTX1, OXGR1, P2RY10, P2RY13, P2RY8, PAH, PAK5, PALM2AKAP2, PANK3, PAPSS1, PARD3, PARP1, PARP10, PARP12, PARP14, PARP15, PARP3, PARP8, PARP9, PARVG, PATL1, PATL2, PBX1, PCCB, PCDH19, PCED1B, PCGF5, PCNP, PCSK1N, PCSK7, PDCD1, PDCD1LG2, PDE6G, PDLIM1, PDZK1IP1, PEAK3, PEAR1, PEG10, PEX5L, PFN4, PGAP1, PHF11, PHGDH, PHLPP1, PIANP, PIAS2, PIAS3, PIEZO1, PIGN, PIGQ, PIK3AP1, PIK3C2A, PIK3CD, PIK3CG, PIK3R5, PIK3R6, PILRA, PIM2, PITPNM1, PKD2L1, PLA2G2A, PLA2G2D, PLA2G7, PLAAT1, PLAAT2, PLAAT4, PLAUR, PLCB1, PLCB2, PLCB3, PLEK, PLEK2, PLEKHF1, PLEKHM3, PLEKHO2, PLPPR1, PLSCR1, PML, PMS2, PNPLA3, POLD4, POLI, POLR1H, POU2AF1, POU2F2, POU3F2, POU6F2, PPA1, PPM1L, PPP1CB, PPP1R16B, PPP4R3B, PRAME, PRB3, PRDM11, PRDM8, PREPL, PRF1, PRKCB, PRKCQ, PRKDC, PRKG2, PRPF40B, PRRG3, PRSS36, PSD3, PSD4, PSMA5, PSMB10, PSMB2, PSMB3, PSMB8, PSMB9, PSME1, PSME2, PSORS1C1, PSPH, PSTPIP1, PTCH1, PTCRA, PTGR1, PTGR3, PTK2B, PTPN11, PTPN22, PTPN6, PTPN7, PTPRC, PTPRCAP, PTPRD, PTPRE, PUM2, PXN, PXT1, PYGO1, PYHIN1, RAB1B, RAB20, RAB33A, RAB3B, RAB3D, RAB3IP, RAB6B, RAC2, RAC3, RASAL3, RASGRP3, RASGRP4, RASL10B, RASSF4, RASSF9, RB1CC1, RBCK1, RCE1, RCN2, RCSD1, REC8, REEP5, RELA, RELT, RGL4, RGS1, RGS10, RGS18, RGS9BP, RHBDF1, RHBDF2, RHBDL2, RHOF, RHOG, RHOH, RHOQ, RIGI, RILP, RIMS4, RIN1, RIPK2, RIPOR2, RMND5A, RMP64, RNASE1, RNASE6, RND2, RNF149, RNF166, RNF19B, RNF2, RNF213, RO60, ROBO2, ROPN1B, RPAP3, RPRM, RPS6KA1, RPS6KA4, RRAD, RRAS, RRP15, RSAD2, RTP4, RTP5, RUFY4, RYK, S1PR4, SAA1, SAA2, SAA4, SALL2, SAMD3, SAMD9, SAMD9L, SAMHD1, SAMSN1, SASH3, SAXO6, SBK1, SBNO1, SBNO2, SCAI, SCD5, SCIMP, SCML4, SCN5A, SCN8A, SCO2, SCUBE2, SDC2, SDC4, SDS, SDSL, SEC16B, SECTM1, SELL, SELPLG, SEMA3D, SEMA6C, SEMA7A, SERINC2, SERPINB9, SERPING1, SFMBT2, SFR1, SFT2D1, SH2B3, SH2D1A, SH2D1B, SH2D2A, SH2D3A, SH3BGRL3, SH3KBP1, SHF, SHFL, SHISA5, SHISA6, SHISA9, SHPRH, SIDT1, SIGLEC1, SIGLEC10, SIGLEC12, SIGLEC5, SIGLEC7, SIGLEC8, SIGLEC9, SIL1, SIPA1, SIPA1L2, SIRPB1, SIRPB2, SIRPD, SIRPG, SIRT6, SIT1, SIX4, SLA, SLA2, SLAMF1, SLAMF6, SLAMF7, SLAMF8, SLC15A3, SLC15A4, SLC16A10, SLC19A2, SLC1A6, SLC22A3, SLC25A28, SLC25A33, SLC25A37, SLC25A47, SLC29A4, SLC30A3, SLC31A2, SLC35E3, SLC38A3, SLC38A5, SLC39A10, SLC49A3, SLC60A2, SLC6A12, SLC6A4, SLC7A7, SLC8B1, SLCO1A2, SLCO1B3-SLCO1B7, SLCO2B1, SLFN12L, SLFN14, SLX1B, SMAD4, SMAD5, SMARCA1, SMG7, SMO, SMTNL1, SNAI3, SNX15, SNX20, SNX31, SNX4, SOCS1, SOCS5, SOCS7, SOD2, SOSTDC1, SOWAHD, SOX12, SOX21, SOX5, SOX6, SP100, SP110, SP140, SP140L, SP4, SPAST, SPATS1, SPI1, SPICE1, SPINK2, SPN, SPNS3, SPOCK2, SPRED2, SPRTN, SQOR, SRGN, SRSF12, SSH3, ST13, ST7L, ST8SIA4, STAB1, STAC3, STAP1, STARD5, STAT1, STAT2, STAT4, STAT5A, STAU2, STING1, STK10, STK17B, STN1, STRIP2, STX11, STX18, STX4, STXBP4, SUSD3, SV2A, SYCP2L, SYN2, SYT6, SYTL3, SYVN1, TAF1B, TAGAP, TAP1, TAP2, TAPBP, TAPBPL, TARBP1, TARP, TASL, TBC1D10C, TBCCD1, TBCE, TBX2, TBX21, TBXAS1, TCIRG1, TDG, TDRD7, TEKT2, TELO2, TENT5C, TERF1, TESPA1, TET3, TFB2M, TFEC, TFRC, TGM2, THEMIS, THEMIS2, THOC5, TIFAB, TIGIT, TIMD4, TIMM21, TINAGL1, TIPE2, TIPRL, TLCD5, TLDC2, TLR10, TLR3, TLR7, TLR8, TMC8, TMCO4, TMEM106A, TMEM116, TMEM117, TMEM131, TMEM140, TMEM14A, TMEM150B, TMEM156, TMEM168, TMEM171, TMEM176B, TMEM208, TMEM219, TMEM222, TMEM229B, TMEM273, TMEM54, TMEM71, TMEM81, TMIGD2, TMPRSS3, TMSB10, TMSB15A, TNF, TNFAIP8, TNFRSF12A, TNFRSF13B, TNFRSF14, TNFRSF1B, TNFRSF4, TNFRSF6B, TNFRSF8, TNFRSF9, TNFSF10, TNFSF12-TNFSF13, TNFSF13B, TNFSF14, TNFSF8, TNIP1, TNIP2, TNIP3, TOGARAM2, TOM1L1, TOP2B, TOR2A, TOR4A, TP53BP1, TP53BP2, TPGS2, TPK1, TPR, TRAF2, TRAF3IP3, TRAFD1, TRANK1, TRAT1, TRDN, TREX1, TRIM14, TRIM21, TRIM22, TRIM24, TRIM26, TRIM33, TRIM34, TRIM37, TRIM38, TRIM47, TRIM5, TRIM56, TRIM69, TRO, TRPM7, TSEN15, TSHZ1, TSLIG3B, TSNAX, TSPAN18, TSPAN32, TTBK1, TTC16, TTC24, TTC28, TTC39C, TUB, TUBB2B, TVP23A, TWF2, TXK, TXNIP, TYK2, TYMP, TYROBP, UBA7, UBASH3A, UBASH3B, UBD, UBE2L6, UBE4B, ULBP1, ULK3, UNC93B1, USF1, USP13, USP18, USP2, USP32, USP34, USP43, USP46, UST, VAMP3, VAMP5, VAMP8, VANGL2, VASP, VAV1, VAV2, VCX3A, VDR, VNN2, VPS54, VSIG4, VSIR, VWA5B2, VWDE, WAC, WARS1, WAS, WBP1, WDFY4, WDPCP, WDR25, WDR26, WDR43, WDR72, WEE1, WIF1, WIPF1, WIPI1, WWP2, XAF1, XCL2, XIRP1, XKR5, XKR9, XPO1, XPOT, XRCC5, XRN1, YIF1A, YME1L1, ZAP70, ZBP1, ZBTB32, ZBTB7A, ZC3H12A, ZC3H12D, ZDHHC12, ZFR, ZFYVE27, ZKSCAN2, ZMAT3, ZMYND11, ZMYND15, ZNF124, ZNF213, ZNF236, ZNF496, ZNF524, ZNF638, ZNF664, ZNF670, ZNF683, ZNF70, ZNF704, ZNF77, ZNF770, ZNF80, ZNF831, ZNF853, ZNFX1, ZXDC, ZYX
